Paper: PMC8110583 (part 4 of 7)
Source: Rummagene, which extracts columns of genes from supplementary tables. Genes are given as human symbols even where the study used another organism, and not in the table's order.

Column: 41467_2021_22648_MOESM4_ESM.xlsx-PTENvsIgG_T47D-gene
Caption: in a human-induced pluripotent stem cell (iPSC)-derived neuronal cell line (glutamatergic patterned induced neurons [GPiNs]**2**)  Supplementary Data 2
Genes (639): AARS1, ABCF1, ACAT1, ACIN1, ACSL3, ACTA1, ACTB, ACTBL2, ACTN1, ACTN3, ACTN4, ACTR3, ADAR, ADIRF, AGR2, AHCY, AHNAK, AKAP8, ALDH18A1, ALDH1A3, ALDOA, ALDOC, ALYREF, AMOTL2, ANXA1, ANXA2, ANXA5, AP2A1, AP2B1, APRT, ARF3, ARGLU1, ARHGDIA, ARID3B, ATAD3A, ATAD3B, ATIC, ATP1A1, ATP1A2, ATP5F1A, ATP5F1B, ATP5F1C, ATP5PB, ATP5PO, ATRX, ATXN2, ATXN2L, BANF1, BASP1, BCLAF1, BRIX1, C1QBP, C1orf35, CALR, CAP1, CAPRIN1, CAPZA1, CAPZB, CASC3, CAVIN1, CBX3, CBX5, CCT2, CCT3, CCT4, CCT5, CCT6A, CCT7, CCT8, CDC37, CDC5L, CDV3, CFL1, CGN, CGNL1, CHAF1B, CHD1, CHD4, CHD7, CIRBP, CKAP4, CKB, CLIC1, CLTC, CNOT12, COL11A1, CORO1B, CREB1, CRIP2, CRYAB, CRYBG1, CSE1L, CSPG4, CT45A6, CTBP2, CTNNA1, CTNNB1, CTNND1, CTSD, CTTN, CUX1, DARS1, DAZAP1, DBN1, DBT, DCX, DDX1, DDX17, DDX18, DDX21, DDX27, DDX28, DDX3X, DDX3Y, DDX41, DDX5, DDX56, DDX6, DECR1, DHX15, DHX30, DHX9, DNAJA3, DNAJB11, DNAJC9, DPYSL2, DPYSL3, DSG2, DYNLL1, EBNA1BP2, ECH1, EDC4, EEF1A1, EEF1A2, EEF1D, EEF1G, EEF2, EFHD1, EFHD2, EFTUD2, EIF2S1, EIF2S2, EIF2S3, EIF4A1, EIF4A3, EIF4G1, EIF5A, EIF6, ELAVL1, ELOA, EMD, ENO1, EPB41, EPB41L3, EPB41L5, EPRS1, ERH, ETFA, EWSR1, FAM120A, FARP1, FASN, FAU, FBL, FEN1, FKBP4, FLII, FLNA, FMR1, FTSJ3, FUBP1, FUBP3, FUS, FXR1, FXR2, G3BP1, G3BP2, GANAB, GAP43, GAPDH, GATA3, GATAD2B, GDI1, GJA1, GLUD1, GMPS, GNAO1, GNL3, GRHL2, GRN, GSTM3, GSTP1, GTPBP4, H1-0, H1-10, H1-3, H1-5, H2AC20, H2AZ2, H2BC18, H2BC21, H3-3A, H4C1, HADHA, HADHB, HDAC1, HDAC2, HDGF, HMGA1, HMGA2, HMGB1, HMGN1, HNRNPA0, HNRNPA1, HNRNPA2B1, HNRNPA3, HNRNPAB, HNRNPC, HNRNPD, HNRNPDL, HNRNPF, HNRNPH1, HNRNPH2, HNRNPH3, HNRNPK, HNRNPL, HNRNPM, HNRNPR, HNRNPU, HNRNPUL1, HNRNPUL2, HSD17B10, HSP90AA1, HSP90AB1, HSP90B1, HSPA1B, HSPA4, HSPA5, HSPA8, HSPA9, HSPB1, HSPD1, HYOU1, IDH1, IDH2, IGF2BP1, IGF2BP2, IGF2BP3, IGFBP5, ILF2, ILF3, IMMT, IMPDH2, INA, JPT1, JUP, KHDRBS1, KHSRP, KIF23, KPNA2, KPNB1, KTN1, LACTB, LARP1, LASP1, LDHA, LDHB, LEMD2, LEMD3, LIG3, LIMA1, LLPH, LMNA, LMNB1, LMNB2, LMO7, LRPPRC, LRRC47, LRRC59, LRRFIP2, LSM12, LSM14B, LUC7L, LUC7L2, LUC7L3, LUZP1, LYAR, MACROH2A1, MACROH2A2, MAGED2, MAP1B, MAP2, MAP4, MAP7, MARCKS, MARCKSL1, MATR3, MDC1, MDH2, MGP, MKI67, MOV10, MPRIP, MRPL22, MTA1, MTA2, MTDH, MTHFD1, MTPN, MYH10, MYH14, MYH9, MYL12B, MYL6, MYL9, MYO18A, MYO1C, MYO1D, MYO6, NAP1L1, NAP1L4, NASP, NAT10, NEFL, NEFM, NES, NFIC, NHERF1, NKAP, NKAPD1, NME2, NOL12, NONO, NOP16, NOP2, NOP56, NOP58, NPM1, NSFL1C, NUCLEOLIN, NUDT21, NUFIP2, NUMA1, NVL, P4HB, PA2G4, PABPC1, PABPC4, PABPN1, PAGE5, PAK2, PARK7, PARP1, PAWR, PCBP1, PCBP2, PCNA, PDCD11, PDHB, PDIA3, PDIA4, PDIA6, PDLIM7, PFKP, PFN1, PFN2, PGAM5, PGK1, PHB1, PHB2, PHF6, PHGDH, PKM, PLCD3, PLIN3, PLOD3, PLRG1, PNN, POLDIP3, PPA1, PPIA, PPP1R12A, PPP1R18, PPP1R9B, PRDX1, PRDX2, PRDX6, PRKCSH, PRKRA, PRP4K, PRPF19, PRPF40A, PRPF8, PRPH, PRRC2A, PRRC2C, PRSS1, PSIP1, PSMC5, PSMC6, PSPC1, PTBP1, PTBP3, PTEN, PUF60, PURB, PYGB, RAB14, RAB1B, RACGAP1, RACK1, RAD23B, RAI14, RALY, RAN, RARS1, RBBP6, RBM10, RBM14, RBM15, RBM17, RBM25, RBM28, RBM39, RBM4, RBM8A, RBMX, RCC2, RCN2, RFC4, RP9, RPL10, RPL10A, RPL11, RPL12, RPL13, RPL13A, RPL14, RPL15, RPL17, RPL18, RPL18A, RPL19, RPL21, RPL22, RPL22L1, RPL23, RPL23A, RPL24, RPL26, RPL27, RPL27A, RPL28, RPL3, RPL31, RPL34, RPL35, RPL36, RPL37A, RPL38, RPL4, RPL5, RPL6, RPL7, RPL7A, RPL8, RPL9, RPLP0, RPLP2, RPN1, RPN2, RPS10, RPS11, RPS13, RPS14, RPS15, RPS15A, RPS16, RPS17, RPS18, RPS19, RPS2, RPS20, RPS23, RPS24, RPS25, RPS26, RPS27A, RPS28, RPS3, RPS3A, RPS4X, RPS5, RPS6, RPS7, RPS8, RPS9, RPSA, RRBP1, RREB1, RSF1, RTCB, RTN4, RTRAF, RUVBL1, S100A6, SACK1H, SAFB, SATB1, SEC16A, SEPTIN2, SEPTIN7, SERBP1, SERPINH1, SET, SF1, SF3A3, SF3B1, SF3B2, SF3B3, SFPQ, SLC25A6, SLIRP, SLX9, SMARCA5, SMC3, SNCG, SND1, SNRNP200, SNRNP70, SNRPA, SNU13, SON, SPATS2, SPECC1L, SPTAN1, SPTBN1, SPTBN2, SQOR, SRP14, SRRM1, SRRM2, SRSF1, SRSF10, SRSF11, SRSF2, SRSF3, SRSF6, SRSF7, SRSF9, SSH1, SSRP1, STAU1, STAU2, STIP1, STOML2, SUGP2, SUN2, SUPT16H, SYNCRIP, SYNPO, TAF15, TAF2, TAGLN2, TBC1D10B, TBCA, TCOF1, TCP1, TFAM, TFCP2, TFE3, TFG, TFRC, THRAP3, TJP1, TKT, TLN1, TMA16, TMOD3, TMPO, TMSB10, TMSB4X, TNRC6B, TOP1, TOP2A, TOP2B, TPI1, TPM1, TPM4, TPT1, TRA2B, TRIM21, TRIM24, TRIM28, TRPS1, TSLIG3A, TSR1, TUBA1A, TUBA4B, TUBB, TUBB2B, TUBB3, TUBB4A, TUBB4B, TUFM, U2SURP, UACA, UBA1, UBA52, UBAP2L, UBE2NL, UBP1, UBTF, UCHL1, UPF1, UQCRC1, UQCRC2, USP10, VCL, VCP, VRK1, XRCC1, XRCC5, XRCC6, YAP1, YBX1, YBX3, YLPM1, YTHDF2, YTHDF3, YWHAB, YWHAE, YWHAG, YWHAH, YWHAQ, YWHAZ, ZC3HAV1, ZCCHC17, ZNF593

Column: 41467_2021_22648_MOESM4_ESM.xlsx-PTEN_G401vsA375-gene
Caption: in a human-induced pluripotent stem cell (iPSC)-derived neuronal cell line (glutamatergic patterned induced neurons [GPiNs]**2**)  Supplementary Data 2
Genes (566): ABCF1, ACAT1, ACIN1, ACSL3, ACTA1, ACTB, ACTBL2, ACTN1, ACTN3, ACTN4, ACTR3, ADAR, AGR2, AHNAK, AKAP8, ALDH18A1, ALDH1A3, ALDOA, ALDOC, ALYREF, AMOTL2, ANXA1, ANXA2, AP2A1, ARGLU1, ARID3B, ATAD3A, ATAD3B, ATIC, ATP1A1, ATP5F1A, ATP5F1B, ATP5F1C, ATP5PO, ATXN2, ATXN2L, BANF1, BCLAF1, BRIX1, C1QBP, C1orf35, CALR, CALU, CAP1, CAPRIN1, CAPZA1, CAPZB, CASC3, CBX3, CBX5, CCT2, CCT4, CCT5, CCT6A, CDC37, CDC5L, CENPV, CFL1, CGN, CGNL1, CHAF1B, CHD1, CHD4, CHD7, CHERP, CHLSN, CKAP4, CLIC1, CLTC, CNOT12, COL11A1, CREB1, CRIP2, CRYAB, CRYBG1, CSPG4, CT45A6, CTBP2, CTNNA1, CTNNB1, CTNND1, CTTN, CUX1, DAZAP1, DBN1, DCX, DDX1, DDX17, DDX18, DDX21, DDX27, DDX28, DDX3Y, DDX41, DDX5, DDX56, DDX6, DECR1, DHX15, DHX30, DHX9, DIMT1, DNAJA3, DNAJB11, DNAJC9, DPYSL2, DPYSL3, DSG2, DYNLL1, EBNA1BP2, EDC4, EEF1A1, EEF1D, EEF1G, EEF2, EFHD1, EFHD2, EFTUD2, EIF2S1, EIF2S2, EIF2S3, EIF4A1, EIF4A3, EIF4G1, EIF6, ELAVL1, ELOA, EMD, ENO1, EPB41, EPB41L3, EPB41L5, ERH, EWSR1, FAM120A, FARP1, FASN, FAU, FBL, FEN1, FLII, FLNA, FMR1, FTSJ3, FUBP1, FUBP3, FUS, FXR1, FXR2, G3BP1, G3BP2, GANAB, GAP43, GAPDH, GATA3, GATAD2B, GJA1, GNL3, GRHL2, GRN, GSTP1, GTPBP4, H1-0, H1-10, H1-3, H1-5, H2AC20, H2AZ2, H2BC18, H3-3A, H4C1, HADHA, HADHB, HDAC1, HDAC2, HDGF, HELZ, HMGA1, HMGA2, HMGN1, HNRNPA0, HNRNPA1, HNRNPA2B1, HNRNPA3, HNRNPAB, HNRNPC, HNRNPD, HNRNPDL, HNRNPF, HNRNPH1, HNRNPH2, HNRNPH3, HNRNPK, HNRNPL, HNRNPM, HNRNPR, HNRNPU, HNRNPUL1, HNRNPUL2, HSD17B10, HSP90AA1, HSP90AB1, HSP90B1, HSPA1B, HSPA4, HSPA5, HSPA8, HSPA9, HSPB1, HSPD1, IDH2, IGF2BP1, IGF2BP2, IGF2BP3, IGFBP5, ILF2, ILF3, IMMT, IMPDH2, INA, JUP, KHDRBS1, KHSRP, KIF23, KPNA2, LACTB, LARP1, LDHA, LDHB, LEMD2, LEMD3, LIG3, LIMA1, LIN28A, LMNA, LMNB1, LMNB2, LMO7, LRPPRC, LRRC47, LRRC59, LRRFIP2, LSM12, LSM14B, LUC7L, LUC7L2, LUC7L3, LUZP1, LYAR, MACROH2A1, MACROH2A2, MAGEA4, MAP1B, MAP2, MAP6, MARCKS, MARCKSL1, MATR3, MDC1, MGP, MKI67, MOV10, MPRIP, MRPL22, MTA1, MTA2, MTAP, MTDH, MVP, MYH10, MYH14, MYH9, MYL12B, MYL6, MYL9, MYO18A, MYO1C, MYO1D, MYO6, NAP1L1, NASP, NAT10, NEFL, NEFM, NES, NFAT5, NFIC, NKAP, NKAPD1, NOL12, NONO, NOP16, NOP2, NOP56, NOP58, NPM1, NSFL1C, NSUN2, NUCLEOLIN, NUDT21, NUFIP2, NUMA1, NVL, P4HB, PA2G4, PABPC1, PABPC4, PABPN1, PAGE5, PARK7, PARP1, PAWR, PCBP2, PCNA, PDCD11, PDIA3, PDIA4, PDIA6, PDLIM7, PFN1, PGAM5, PGK1, PHB2, PHF6, PHGDH, PKM, PLCD3, PLOD3, PLRG1, PNN, POLDIP3, PPIA, PPP1R12A, PPP1R18, PPP1R9B, PRDX1, PRDX6, PRKRA, PRP4K, PRPF19, PRPF8, PRPH, PRRC2A, PRRC2C, PRSS1, PSIP1, PSPC1, PTBP1, PTBP3, PTEN, PUF60, PURB, PYGB, RACGAP1, RAD23B, RAI14, RALY, RARS1, RBBP6, RBM10, RBM14, RBM15, RBM17, RBM25, RBM28, RBM39, RBM4, RBM8A, RBMX, RCC2, RCN2, RFC1, RFC4, RP9, RPL10, RPL10A, RPL11, RPL12, RPL13, RPL13A, RPL14, RPL15, RPL17, RPL18, RPL18A, RPL19, RPL21, RPL22, RPL23, RPL23A, RPL24, RPL26, RPL27, RPL27A, RPL28, RPL3, RPL31, RPL34, RPL35, RPL36, RPL37A, RPL38, RPL4, RPL5, RPL6, RPL7, RPL7A, RPL8, RPL9, RPLP0, RPLP2, RPN1, RPS10, RPS11, RPS12, RPS13, RPS14, RPS15, RPS15A, RPS16, RPS17, RPS18, RPS19, RPS2, RPS20, RPS23, RPS24, RPS25, RPS26, RPS27A, RPS28, RPS3, RPS3A, RPS4X, RPS5, RPS6, RPS7, RPS8, RPS9, RPSA, RRBP1, RRP1B, RSF1, RTCB, RTN4, RTRAF, RUVBL1, S100A13, SACK1H, SAFB, SATB1, SEPTIN2, SERBP1, SERPINH1, SET, SF1, SF3A3, SF3B1, SF3B2, SF3B3, SFPQ, SHROOM3, SLC25A6, SLX9, SMARCA5, SMC3, SNCG, SND1, SNRNP200, SNRNP70, SNRPA, SNU13, SNW1, SON, SORBS2, SPATS2, SPECC1L, SPTAN1, SPTBN1, SPTBN2, SRP14, SRRM1, SRRM2, SRSF1, SRSF10, SRSF11, SRSF2, SRSF3, SRSF6, SRSF7, SRSF9, SSH1, SSRP1, STAU1, STAU2, STIP1, STOML2, SUGP2, SUN2, SUPT16H, SVIL, SYNCRIP, SYNPO, TAF15, TAF2, TAGLN2, TBC1D10B, TCOF1, TFAM, TFCP2, TFE3, TFG, TFRC, THRAP3, TJP1, TLN1, TMA16, TMOD3, TMPO, TNRC6A, TNRC6B, TOP1, TOP2A, TOP2B, TPI1, TPM1, TPM4, TPT1, TRA2B, TRIM24, TRIM28, TRPS1, TSLIG3A, TSR1, TUBB, TUBB3, TUBB4A, TUFM, U2SURP, UACA, UBA1, UBAP2L, UBP1, UBTF, UCHL1, UPF1, USP10, VCP, VRK1, XRCC1, XRCC5, XRCC6, YAP1, YBX1, YBX3, YLPM1, YTHDF2, YTHDF3, YWHAB, YWHAE, YWHAG, YWHAQ, YWHAZ, ZC3HAV1, ZCCHC17, ZNF593

Column: 41467_2021_22648_MOESM4_ESM.xlsx-PTEN_G401vsT47D-gene
Caption: in a human-induced pluripotent stem cell (iPSC)-derived neuronal cell line (glutamatergic patterned induced neurons [GPiNs]**2**)  Supplementary Data 2
Genes (569): ABCF1, ACAT1, ACIN1, ACSL3, ACTA1, ACTB, ACTBL2, ACTN1, ACTN3, ACTN4, ACTR3, ADAR, AGR2, AHNAK, AKAP8, ALDH18A1, ALDH1A3, ALDOA, ALDOC, ALYREF, AMOTL2, ANXA1, ANXA2, AP2A1, AP2B1, ARGLU1, ARID3B, ATAD3A, ATAD3B, ATIC, ATP1A1, ATP5F1A, ATP5F1B, ATP5F1C, ATP5PO, ATRX, ATXN2, ATXN2L, BANF1, BCLAF1, BRIX1, C1QBP, C1orf35, CALR, CAP1, CAPRIN1, CAPZA1, CAPZB, CASC3, CBX3, CBX5, CCT2, CCT4, CCT5, CCT6A, CDC37, CDC5L, CENPV, CFL1, CGN, CGNL1, CHAF1B, CHD1, CHD4, CHD7, CHERP, CHLSN, CKAP4, CLIC1, CLTC, CNOT12, COL11A1, CREB1, CRIP2, CRYAB, CRYBG1, CSPG4, CT45A6, CTBP2, CTNNA1, CTNNB1, CTNND1, CTTN, CUX1, DAZAP1, DBN1, DBT, DCX, DDX1, DDX17, DDX18, DDX21, DDX27, DDX28, DDX3Y, DDX41, DDX5, DDX56, DDX6, DECR1, DHX15, DHX30, DHX9, DIMT1, DNAJA3, DNAJB11, DNAJC9, DPYSL2, DPYSL3, DSG2, DYNLL1, EBNA1BP2, EDC4, EEF1A1, EEF1D, EEF1G, EEF2, EFHD1, EFHD2, EFTUD2, EIF2S1, EIF2S2, EIF2S3, EIF4A1, EIF4A3, EIF4G1, EIF6, ELAVL1, ELOA, EMD, ENO1, EPB41, EPB41L3, EPB41L5, ERH, EWSR1, FAM120A, FARP1, FASN, FAU, FBL, FEN1, FLII, FLNA, FMR1, FTSJ3, FUBP1, FUBP3, FUS, FXR1, FXR2, G3BP1, G3BP2, GANAB, GAP43, GAPDH, GATA3, GATAD2B, GJA1, GNAO1, GNL3, GRHL2, GRN, GSTP1, GTPBP4, H1-0, H1-10, H1-3, H1-5, H2AC20, H2AZ2, H2BC18, H3-3A, H4C1, HADHA, HADHB, HDAC1, HDAC2, HDGF, HELZ, HMGA1, HMGA2, HMGN1, HNRNPA0, HNRNPA1, HNRNPA2B1, HNRNPA3, HNRNPAB, HNRNPC, HNRNPD, HNRNPDL, HNRNPF, HNRNPH1, HNRNPH2, HNRNPH3, HNRNPK, HNRNPL, HNRNPM, HNRNPR, HNRNPU, HNRNPUL1, HNRNPUL2, HSD17B10, HSP90AA1, HSP90AB1, HSP90B1, HSPA1B, HSPA4, HSPA5, HSPA8, HSPA9, HSPB1, HSPD1, IDH2, IGF2BP1, IGF2BP2, IGF2BP3, IGFBP5, ILF2, ILF3, IMMT, IMPDH2, INA, JUP, KHDRBS1, KHSRP, KIF23, KPNA2, LACTB, LARP1, LDHA, LDHB, LEMD2, LEMD3, LIG3, LIMA1, LIN28A, LMNA, LMNB1, LMNB2, LMO7, LRPPRC, LRRC47, LRRC59, LRRFIP2, LSM12, LSM14B, LUC7L, LUC7L2, LUC7L3, LUZP1, LYAR, MACROH2A1, MACROH2A2, MAGEA4, MAP1B, MAP2, MAP6, MARCKSL1, MATR3, MDC1, MGP, MKI67, MOV10, MPRIP, MRPL22, MTA1, MTA2, MTAP, MTDH, MVP, MYH10, MYH14, MYH9, MYL12B, MYL6, MYL9, MYO18A, MYO1C, MYO1D, MYO6, NAP1L1, NASP, NAT10, NEFL, NEFM, NES, NFAT5, NFIC, NKAP, NKAPD1, NOL12, NONO, NOP16, NOP2, NOP56, NOP58, NPM1, NSFL1C, NSUN2, NUCLEOLIN, NUDT21, NUFIP2, NUMA1, NVL, P4HB, PA2G4, PABPC1, PABPC4, PABPN1, PAGE5, PARK7, PARP1, PAWR, PCBP2, PCNA, PDCD11, PDIA3, PDIA4, PDLIM7, PFN1, PGAM5, PGK1, PHB2, PHF6, PHGDH, PKM, PLCD3, PLOD3, PLRG1, PNN, POLDIP3, PPIA, PPP1R12A, PPP1R18, PPP1R9B, PRDX1, PRDX6, PRKRA, PRP4K, PRPF19, PRPF40A, PRPF8, PRPH, PRRC2A, PRRC2C, PRSS1, PSIP1, PSPC1, PTBP1, PTBP3, PTEN, PUF60, PURB, RACGAP1, RAD23B, RAI14, RALY, RARS1, RBBP6, RBM10, RBM14, RBM15, RBM17, RBM25, RBM28, RBM39, RBM4, RBM8A, RBMX, RCC2, RCN2, RFC1, RFC4, RP9, RPL10, RPL10A, RPL11, RPL12, RPL13, RPL13A, RPL14, RPL15, RPL17, RPL18, RPL18A, RPL19, RPL21, RPL22, RPL23, RPL23A, RPL24, RPL26, RPL27, RPL27A, RPL28, RPL3, RPL31, RPL34, RPL35, RPL36, RPL37A, RPL38, RPL4, RPL5, RPL6, RPL7, RPL7A, RPL8, RPL9, RPLP0, RPLP2, RPN1, RPS10, RPS11, RPS12, RPS13, RPS14, RPS15, RPS15A, RPS16, RPS17, RPS18, RPS19, RPS2, RPS20, RPS23, RPS24, RPS25, RPS26, RPS27A, RPS28, RPS3, RPS3A, RPS4X, RPS5, RPS6, RPS7, RPS8, RPS9, RPSA, RRBP1, RREB1, RRP1B, RSF1, RTCB, RTN4, RTRAF, RUVBL1, SACK1H, SAFB, SATB1, SEC16A, SEPTIN2, SERBP1, SERPINH1, SET, SF1, SF3A3, SF3B1, SF3B2, SF3B3, SFPQ, SHROOM3, SLC25A6, SLX9, SMARCA5, SMC3, SNCG, SND1, SNRNP200, SNRNP70, SNRPA, SNU13, SNW1, SON, SORBS2, SPATS2, SPECC1L, SPTAN1, SPTBN1, SPTBN2, SRP14, SRRM1, SRRM2, SRSF1, SRSF10, SRSF11, SRSF2, SRSF3, SRSF6, SRSF7, SRSF9, SSH1, SSRP1, STAU1, STAU2, STIP1, STOML2, SUGP2, SUN2, SUPT16H, SVIL, SYNCRIP, SYNPO, TAF15, TAF2, TAGLN2, TBC1D10B, TCOF1, TFAM, TFCP2, TFE3, TFG, TFRC, THRAP3, TJP1, TLN1, TMA16, TMOD3, TMPO, TNRC6A, TNRC6B, TOP1, TOP2A, TOP2B, TPI1, TPM1, TPM4, TPT1, TRA2B, TRIM21, TRIM24, TRIM28, TRPS1, TSLIG3A, TSR1, TUBB, TUBB3, TUBB4A, TUFM, U2SURP, UACA, UBA1, UBAP2L, UBP1, UBTF, UCHL1, UPF1, USP10, VCP, VRK1, XRCC1, XRCC5, XRCC6, YAP1, YBX1, YBX3, YLPM1, YTHDF2, YTHDF3, YWHAB, YWHAE, YWHAG, YWHAQ, YWHAZ, ZC3HAV1, ZCCHC17, ZNF593

Column: 41467_2021_22648_MOESM4_ESM.xlsx-PTEN_GPiNvsA375-gene
Caption: in a human-induced pluripotent stem cell (iPSC)-derived neuronal cell line (glutamatergic patterned induced neurons [GPiNs]**2**)  Supplementary Data 2
Genes (547): ABCF1, ACAT1, ACIN1, ACSL3, ACTA1, ACTB, ACTBL2, ACTN1, ACTN3, ACTN4, ACTR3, ADAR, AGR2, AHNAK, AKAP8, ALDH18A1, ALDH1A3, ALDOA, ALDOC, ALYREF, AMOTL2, ANXA1, ANXA2, AP2A1, ARGLU1, ATAD3A, ATAD3B, ATIC, ATP1A1, ATP5F1A, ATP5F1B, ATP5F1C, ATP5PO, ATXN2, ATXN2L, BANF1, BASP1, BCLAF1, BRIX1, C1QBP, C1orf35, CALR, CALU, CAP1, CAPRIN1, CAPZA1, CAPZB, CASC3, CBX3, CBX5, CCT2, CCT4, CCT5, CCT6A, CDC37, CDC5L, CENPV, CFL1, CGN, CGNL1, CHAF1B, CHD1, CHD4, CHD7, CHERP, CHLSN, CKAP4, CLIC1, CLTC, CNOT12, COL11A1, CRIP2, CRYAB, CRYBG1, CSPG4, CT45A6, CTBP2, CTNNA1, CTNNB1, CTNND1, CTTN, CUX1, DAZAP1, DBN1, DCX, DDX1, DDX17, DDX21, DDX28, DDX3Y, DDX41, DDX5, DDX56, DDX6, DECR1, DHX15, DHX30, DHX9, DIMT1, DNAJB11, DNAJC9, DPYSL2, DPYSL3, DSG2, DYNLL1, EBNA1BP2, EDC4, EEF1A1, EEF1D, EEF1G, EEF2, EFHD1, EFHD2, EFTUD2, EIF2S1, EIF2S2, EIF2S3, EIF4A1, EIF4A3, EIF4G1, EIF6, ELAVL1, ELOA, EMD, ENO1, EPB41, EPB41L3, EPB41L5, ERH, EWSR1, FAM120A, FARP1, FASN, FAU, FEN1, FLII, FLNA, FMR1, FTSJ3, FUBP1, FUBP3, FUS, FXR1, FXR2, G3BP1, G3BP2, GANAB, GAP43, GAPDH, GATA3, GATAD2B, GJA1, GNAO1, GNL3, GRHL2, GRN, GSTP1, GTPBP4, H1-0, H1-10, H1-3, H1-5, H2AC20, H2AZ2, H2BC18, H3-3A, H4C1, HADHA, HADHB, HDAC1, HDAC2, HDGF, HMGA1, HMGA2, HNRNPA0, HNRNPA1, HNRNPA2B1, HNRNPA3, HNRNPAB, HNRNPC, HNRNPD, HNRNPDL, HNRNPF, HNRNPH1, HNRNPH2, HNRNPH3, HNRNPK, HNRNPL, HNRNPM, HNRNPR, HNRNPU, HNRNPUL1, HNRNPUL2, HSD17B10, HSP90AA1, HSP90AB1, HSP90B1, HSPA1B, HSPA4, HSPA5, HSPA8, HSPA9, HSPB1, HSPD1, IDH2, IGF2BP1, IGF2BP2, IGF2BP3, IGFBP5, ILF2, ILF3, IMMT, IMPDH2, INA, JUP, KHDRBS1, KHSRP, KIF23, KPNA2, LACTB, LARP1, LDHA, LDHB, LEMD2, LEMD3, LIG3, LIMA1, LMNA, LMNB1, LMNB2, LMO7, LRPPRC, LRRC47, LRRC59, LRRFIP2, LSM12, LSM14B, LUC7L, LUC7L2, LUC7L3, LUZP1, LYAR, MACROH2A1, MACROH2A2, MAGEA4, MAP1B, MAP2, MAP6, MAP7, MARCKS, MARCKSL1, MATR3, MDC1, MGP, MOV10, MPRIP, MRPL22, MTA1, MTA2, MTAP, MTDH, MVP, MYH10, MYH14, MYH9, MYL12B, MYL6, MYL9, MYO18A, MYO1C, MYO1D, MYO6, NAP1L1, NASP, NAT10, NEFL, NEFM, NES, NFIC, NKAP, NKAPD1, NOL12, NONO, NOP16, NOP2, NOP56, NOP58, NPM1, NSFL1C, NSUN2, NUCLEOLIN, NUDT21, NUFIP2, NUMA1, NVL, P4HB, PA2G4, PABPC1, PABPC4, PABPN1, PAGE5, PARK7, PARP1, PAWR, PCBP2, PCNA, PDCD11, PDIA3, PDIA4, PDIA6, PDLIM7, PFN1, PGAM5, PGK1, PHB2, PHF6, PHGDH, PKM, PLCD3, PLOD3, PLRG1, PNN, POLDIP3, PPIA, PPP1R12A, PPP1R18, PPP1R9B, PRDX1, PRDX6, PRKRA, PRP4K, PRPF19, PRPF8, PRPH, PRRC2A, PRRC2C, PRSS1, PSIP1, PSPC1, PTBP1, PTBP3, PTEN, PUF60, PURB, PYGB, RACGAP1, RAD23B, RAI14, RALY, RARS1, RBBP6, RBM10, RBM14, RBM15, RBM25, RBM28, RBM39, RBM4, RBM8A, RBMX, RCC2, RCN2, RFC4, RP9, RPL10, RPL10A, RPL11, RPL12, RPL13, RPL13A, RPL14, RPL15, RPL17, RPL18, RPL18A, RPL19, RPL21, RPL22, RPL23, RPL23A, RPL24, RPL26, RPL27, RPL27A, RPL28, RPL3, RPL31, RPL34, RPL35, RPL36, RPL37A, RPL38, RPL4, RPL5, RPL6, RPL7, RPL7A, RPL8, RPL9, RPLP0, RPLP2, RPN1, RPS10, RPS11, RPS12, RPS13, RPS14, RPS15, RPS15A, RPS16, RPS17, RPS18, RPS19, RPS2, RPS20, RPS23, RPS24, RPS25, RPS26, RPS27A, RPS28, RPS3, RPS3A, RPS4X, RPS5, RPS6, RPS7, RPS8, RPS9, RPSA, RRBP1, RSF1, RTCB, RTN4, RTRAF, RUVBL1, S100A13, SACK1H, SAFB, SATB1, SEPTIN2, SERBP1, SERPINH1, SET, SF1, SF3A3, SF3B1, SF3B2, SF3B3, SFPQ, SLC25A6, SLX9, SMARCA5, SMC3, SNCG, SND1, SNRNP200, SNRNP70, SNRPA, SNU13, SON, SPATS2, SPECC1L, SPTAN1, SPTBN1, SPTBN2, SRP14, SRRM1, SRRM2, SRSF1, SRSF10, SRSF11, SRSF2, SRSF3, SRSF6, SRSF7, SRSF9, SSH1, SSRP1, STAU1, STAU2, STIP1, STOML2, SUGP2, SUN2, SUPT16H, SVIL, SYNCRIP, SYNPO, TAF15, TAF2, TAGLN2, TBC1D10B, TCOF1, TFAM, TFE3, TFG, TFRC, THRAP3, TJP1, TLN1, TMA16, TMOD3, TMPO, TNRC6B, TOP1, TOP2A, TOP2B, TPI1, TPM1, TPM4, TPT1, TRA2B, TRIM24, TRIM28, TRPS1, TSLIG3A, TSR1, TUBB, TUBB3, TUBB4A, TUFM, U2SURP, UACA, UBA1, UBAP2L, UBP1, UBTF, UCHL1, UPF1, USP10, VCP, VRK1, XRCC5, XRCC6, YAP1, YBX1, YBX3, YTHDF2, YWHAB, YWHAE, YWHAG, YWHAQ, YWHAZ, ZC3HAV1, ZCCHC17, ZNF593

Column: 41467_2021_22648_MOESM4_ESM.xlsx-PTEN_GPiNvsG401-gene
Caption: in a human-induced pluripotent stem cell (iPSC)-derived neuronal cell line (glutamatergic patterned induced neurons [GPiNs]**2**)  Supplementary Data 2
Genes (539): ABCF1, ACAT1, ACIN1, ACSL3, ACTA1, ACTB, ACTBL2, ACTN1, ACTN3, ACTN4, ACTR3, ADAR, AHNAK, AKAP8, ALDOA, ALDOC, ALYREF, AMOTL2, ANXA1, ANXA2, ARGLU1, ARID3B, ATAD3A, ATAD3B, ATIC, ATP1A1, ATP5F1A, ATP5F1B, ATP5F1C, ATP5PO, ATXN2, ATXN2L, BANF1, BASP1, BCLAF1, BRIX1, C1QBP, C1orf35, CALR, CAP1, CAPRIN1, CAPZA1, CAPZB, CASC3, CBX3, CBX5, CCT2, CCT4, CCT6A, CDC37, CDC5L, CENPV, CFL1, CGN, CGNL1, CHAF1B, CHD1, CHD4, CHD7, CHERP, CHLSN, CKAP4, CLIC1, CLTC, COL11A1, CREB1, CRIP2, CRYAB, CRYBG1, CSPG4, CT45A6, CTBP2, CTNNA1, CTNNB1, CTNND1, CTTN, CUX1, DAZAP1, DBN1, DCX, DDX1, DDX17, DDX18, DDX21, DDX27, DDX28, DDX3Y, DDX41, DDX5, DDX56, DDX6, DECR1, DHX15, DHX30, DHX9, DIMT1, DNAJA3, DNAJB11, DNAJC9, DPYSL2, DPYSL3, DYNLL1, EBNA1BP2, EDC4, EEF1A1, EEF1D, EEF1G, EEF2, EFHD1, EFHD2, EIF2S1, EIF2S2, EIF2S3, EIF4A1, EIF4A3, EIF4G1, EIF6, ELAVL1, ELOA, EMD, ENO1, EPB41, EPB41L3, EPB41L5, ERH, EWSR1, FAM120A, FARP1, FASN, FAU, FBL, FLII, FLNA, FMR1, FTSJ3, FUBP3, FUS, FXR1, FXR2, G3BP1, G3BP2, GAP43, GAPDH, GATA3, GATAD2B, GJA1, GNAO1, GNL3, GRHL2, GRN, GSTP1, H1-0, H1-10, H1-3, H1-5, H2AC20, H2AZ2, H2BC18, H3-3A, H4C1, HADHA, HADHB, HDAC1, HDAC2, HDGF, HELZ, HMGA1, HMGA2, HMGN1, HNRNPA0, HNRNPA1, HNRNPA2B1, HNRNPA3, HNRNPAB, HNRNPC, HNRNPD, HNRNPDL, HNRNPF, HNRNPH1, HNRNPH3, HNRNPK, HNRNPL, HNRNPM, HNRNPR, HNRNPU, HNRNPUL1, HNRNPUL2, HSD17B10, HSP90AA1, HSP90AB1, HSP90B1, HSPA1B, HSPA5, HSPA8, HSPA9, HSPB1, HSPD1, IDH2, IGF2BP1, IGF2BP2, IGF2BP3, IGFBP5, ILF2, ILF3, IMMT, IMPDH2, INA, JUP, KHDRBS1, KHSRP, KIF23, KPNA2, LACTB, LARP1, LDHA, LDHB, LEMD3, LIG3, LIMA1, LIN28A, LMNA, LMNB1, LMNB2, LRPPRC, LRRC47, LRRC59, LRRFIP2, LSM12, LSM14B, LUC7L, LUC7L2, LUC7L3, LUZP1, LYAR, MACROH2A1, MACROH2A2, MAGEA4, MAP1B, MAP2, MAP6, MAP7, MARCKS, MARCKSL1, MATR3, MDC1, MGP, MKI67, MOV10, MPRIP, MRPL22, MTA1, MTA2, MTAP, MTDH, MVP, MYH10, MYH14, MYH9, MYL12B, MYL6, MYL9, MYO18A, MYO1C, MYO1D, NAP1L1, NASP, NAT10, NEFL, NEFM, NES, NFAT5, NFIC, NKAP, NKAPD1, NOL12, NONO, NOP16, NOP2, NOP56, NOP58, NPM1, NSUN2, NUCLEOLIN, NUDT21, NUFIP2, NUMA1, NVL, P4HB, PA2G4, PABPC1, PABPC4, PABPN1, PAGE5, PARK7, PARP1, PAWR, PCBP2, PCNA, PDCD11, PDIA3, PDIA4, PDLIM7, PFN1, PGAM5, PGK1, PHB2, PHF6, PHGDH, PKM, PLCD3, PLRG1, PNN, POLDIP3, PPIA, PPP1R12A, PPP1R18, PPP1R9B, PRDX1, PRDX6, PRKRA, PRP4K, PRPF19, PRPF8, PRPH, PRRC2A, PRRC2C, PRSS1, PSIP1, PSPC1, PTBP1, PTBP3, PTEN, PUF60, RACGAP1, RAI14, RALY, RARS1, RBBP6, RBM10, RBM14, RBM15, RBM17, RBM25, RBM28, RBM39, RBM4, RBM8A, RBMX, RCC2, RCN2, RFC1, RFC4, RP9, RPL10, RPL10A, RPL11, RPL12, RPL13, RPL13A, RPL14, RPL15, RPL17, RPL18, RPL18A, RPL19, RPL21, RPL22, RPL23, RPL23A, RPL24, RPL26, RPL27, RPL27A, RPL28, RPL3, RPL31, RPL34, RPL35, RPL36, RPL37A, RPL38, RPL4, RPL5, RPL6, RPL7, RPL7A, RPL8, RPL9, RPLP0, RPLP2, RPS10, RPS11, RPS12, RPS13, RPS14, RPS15, RPS15A, RPS16, RPS17, RPS18, RPS19, RPS2, RPS20, RPS23, RPS24, RPS25, RPS26, RPS27A, RPS28, RPS3, RPS3A, RPS4X, RPS5, RPS6, RPS7, RPS8, RPS9, RPSA, RRBP1, RRP1B, RSF1, RTCB, RTN4, RTRAF, RUVBL1, SAFB, SATB1, SEPTIN2, SERBP1, SERPINH1, SET, SF1, SF3A3, SF3B1, SF3B2, SF3B3, SFPQ, SHROOM3, SLC25A6, SLX9, SMARCA5, SMC3, SNCG, SND1, SNRNP200, SNRNP70, SNRPA, SNU13, SNW1, SON, SORBS2, SPATS2, SPECC1L, SPTAN1, SPTBN1, SPTBN2, SRP14, SRRM1, SRRM2, SRSF1, SRSF10, SRSF11, SRSF2, SRSF3, SRSF6, SRSF7, SRSF9, SSH1, SSRP1, STAU1, STAU2, STOML2, SUGP2, SUPT16H, SVIL, SYNCRIP, SYNPO, TAF15, TAF2, TAGLN2, TBC1D10B, TCOF1, TFAM, TFCP2, TFE3, TFG, TFRC, THRAP3, TJP1, TLN1, TMOD3, TMPO, TNRC6A, TNRC6B, TOP1, TOP2A, TOP2B, TPI1, TPM1, TPM4, TPT1, TRA2B, TRIM24, TRIM28, TRPS1, TSLIG3A, TSR1, TUBB, TUBB3, TUBB4A, TUFM, U2SURP, UACA, UBA1, UBAP2L, UBP1, UBTF, UCHL1, UPF1, USP10, VCP, VRK1, XRCC1, XRCC5, XRCC6, YAP1, YBX1, YBX3, YLPM1, YTHDF2, YTHDF3, YWHAB, YWHAE, YWHAG, YWHAQ, YWHAZ, ZC3HAV1, ZCCHC17, ZNF593

Column: 41467_2021_22648_MOESM4_ESM.xlsx-PTEN_GPiNvsT47D-gene
Caption: in a human-induced pluripotent stem cell (iPSC)-derived neuronal cell line (glutamatergic patterned induced neurons [GPiNs]**2**)  Supplementary Data 2
Genes (555): ABCF1, ACAT1, ACIN1, ACSL3, ACTA1, ACTB, ACTBL2, ACTN1, ACTN3, ACTN4, ACTR3, ADAR, AGR2, AHNAK, AKAP8, ALDH18A1, ALDH1A3, ALDOA, ALDOC, ALYREF, AMOTL2, ANXA1, ANXA2, AP2A1, AP2B1, ARGLU1, ARID3B, ATAD3A, ATAD3B, ATIC, ATP1A1, ATP5F1A, ATP5F1B, ATP5F1C, ATP5PO, ATRX, ATXN2, ATXN2L, BANF1, BASP1, BCLAF1, BRIX1, C1QBP, C1orf35, CALR, CAP1, CAPRIN1, CAPZA1, CAPZB, CASC3, CBX3, CBX5, CCT2, CCT4, CCT5, CCT6A, CDC37, CDC5L, CENPV, CFL1, CGN, CGNL1, CHAF1B, CHD1, CHD4, CHD7, CKAP4, CLIC1, CLTC, CNOT12, COL11A1, CREB1, CRIP2, CRYAB, CRYBG1, CSPG4, CT45A6, CTBP2, CTNNA1, CTNNB1, CTNND1, CTTN, CUX1, DAZAP1, DBN1, DBT, DCX, DDX1, DDX17, DDX18, DDX21, DDX27, DDX28, DDX3Y, DDX41, DDX5, DDX56, DDX6, DECR1, DHX15, DHX30, DHX9, DNAJA3, DNAJB11, DNAJC9, DPYSL2, DPYSL3, DSG2, DYNLL1, EBNA1BP2, EDC4, EEF1A1, EEF1D, EEF1G, EEF2, EFHD1, EFHD2, EFTUD2, EIF2S1, EIF2S2, EIF2S3, EIF4A1, EIF4A3, EIF4G1, EIF6, ELAVL1, ELOA, EMD, ENO1, EPB41, EPB41L3, EPB41L5, ERH, EWSR1, FAM120A, FARP1, FASN, FAU, FBL, FEN1, FLII, FLNA, FMR1, FTSJ3, FUBP1, FUBP3, FUS, FXR1, FXR2, G3BP1, G3BP2, GANAB, GAP43, GAPDH, GATA3, GATAD2B, GJA1, GNAO1, GNL3, GRHL2, GRN, GSTP1, GTPBP4, H1-0, H1-10, H1-3, H1-5, H2AC20, H2AZ2, H2BC18, H3-3A, H4C1, HADHA, HADHB, HDAC1, HDAC2, HDGF, HMGA1, HMGA2, HMGN1, HNRNPA0, HNRNPA1, HNRNPA2B1, HNRNPA3, HNRNPAB, HNRNPC, HNRNPD, HNRNPDL, HNRNPF, HNRNPH1, HNRNPH2, HNRNPH3, HNRNPK, HNRNPL, HNRNPM, HNRNPR, HNRNPU, HNRNPUL1, HNRNPUL2, HSD17B10, HSP90AA1, HSP90AB1, HSP90B1, HSPA1B, HSPA4, HSPA5, HSPA8, HSPA9, HSPB1, HSPD1, IDH2, IGF2BP1, IGF2BP2, IGF2BP3, IGFBP5, ILF2, ILF3, IMMT, IMPDH2, INA, JUP, KHDRBS1, KHSRP, KIF23, KPNA2, LACTB, LARP1, LDHA, LDHB, LEMD2, LEMD3, LIG3, LIMA1, LMNA, LMNB1, LMNB2, LMO7, LRPPRC, LRRC47, LRRC59, LRRFIP2, LSM12, LSM14B, LUC7L, LUC7L2, LUC7L3, LUZP1, LYAR, MACROH2A1, MACROH2A2, MAP1B, MAP2, MAP6, MAP7, MARCKS, MARCKSL1, MATR3, MDC1, MGP, MKI67, MOV10, MPRIP, MRPL22, MTA1, MTA2, MTDH, MVP, MYH10, MYH14, MYH9, MYL12B, MYL6, MYL9, MYO18A, MYO1C, MYO1D, MYO6, NAP1L1, NASP, NAT10, NEFL, NEFM, NES, NFIC, NKAP, NKAPD1, NOL12, NONO, NOP16, NOP2, NOP56, NOP58, NPM1, NSFL1C, NUCLEOLIN, NUDT21, NUFIP2, NUMA1, NVL, P4HB, PA2G4, PABPC1, PABPC4, PABPN1, PAGE5, PARK7, PARP1, PAWR, PCBP2, PCNA, PDCD11, PDIA3, PDIA4, PDLIM7, PFN1, PGAM5, PGK1, PHB2, PHF6, PHGDH, PKM, PLCD3, PLOD3, PLRG1, PNN, POLDIP3, PPIA, PPP1R12A, PPP1R18, PPP1R9B, PRDX1, PRDX6, PRKRA, PRP4K, PRPF19, PRPF40A, PRPF8, PRPH, PRRC2A, PRRC2C, PRSS1, PSIP1, PSPC1, PTBP1, PTBP3, PTEN, PUF60, PURB, RACGAP1, RAD23B, RAI14, RALY, RARS1, RBBP6, RBM10, RBM14, RBM15, RBM17, RBM25, RBM28, RBM39, RBM4, RBM8A, RBMX, RCC2, RCN2, RFC4, RP9, RPL10, RPL10A, RPL11, RPL12, RPL13, RPL13A, RPL14, RPL15, RPL17, RPL18, RPL18A, RPL19, RPL21, RPL22, RPL23, RPL23A, RPL24, RPL26, RPL27, RPL27A, RPL28, RPL3, RPL31, RPL34, RPL35, RPL36, RPL37A, RPL38, RPL4, RPL5, RPL6, RPL7, RPL7A, RPL8, RPL9, RPLP0, RPLP2, RPN1, RPS10, RPS11, RPS13, RPS14, RPS15, RPS15A, RPS16, RPS17, RPS18, RPS19, RPS2, RPS20, RPS23, RPS24, RPS25, RPS26, RPS27A, RPS28, RPS3, RPS3A, RPS4X, RPS5, RPS6, RPS7, RPS8, RPS9, RPSA, RRBP1, RREB1, RSF1, RTCB, RTN4, RTRAF, RUVBL1, SACK1H, SAFB, SATB1, SEC16A, SEPTIN2, SERBP1, SERPINH1, SET, SF1, SF3A3, SF3B1, SF3B2, SF3B3, SFPQ, SLC25A6, SLX9, SMARCA5, SMC3, SNCG, SND1, SNRNP200, SNRNP70, SNRPA, SNU13, SON, SPATS2, SPECC1L, SPTAN1, SPTBN1, SPTBN2, SRP14, SRRM1, SRRM2, SRSF1, SRSF10, SRSF11, SRSF2, SRSF3, SRSF6, SRSF7, SRSF9, SSH1, SSRP1, STAU1, STAU2, STIP1, STOML2, SUGP2, SUN2, SUPT16H, SYNCRIP, SYNPO, TAF15, TAF2, TAGLN2, TBC1D10B, TCOF1, TFAM, TFCP2, TFE3, TFG, TFRC, THRAP3, TJP1, TLN1, TMA16, TMOD3, TMPO, TNRC6B, TOP1, TOP2A, TOP2B, TPI1, TPM1, TPM4, TPT1, TRA2B, TRIM21, TRIM24, TRIM28, TRPS1, TSLIG3A, TSR1, TUBB, TUBB3, TUBB4A, TUFM, U2SURP, UACA, UBA1, UBAP2L, UBP1, UBTF, UCHL1, UPF1, USP10, VCP, VRK1, XRCC1, XRCC5, XRCC6, YAP1, YBX1, YBX3, YLPM1, YTHDF2, YTHDF3, YWHAB, YWHAE, YWHAG, YWHAQ, YWHAZ, ZC3HAV1, ZCCHC17, ZNF593
